Gene lists read by software from the paper's tables and supplementary files (Rummagene). Names were converted to human gene symbols, whatever the organism studied; row order is not kept.

Genes (11): ADRB3, CPT1B, PPARA, PTP4A1, SLC27A2, ESR1, LIPE, BDNF, CIDEC, SRSF2, PPARG
Column: Table_1.xlsx-Sheet1-Unnamed_5
Caption: the DEGs identified in the kidneys of female and male NZM-IL1b-/- vs. NZM mice (**Table S1**)  Click here for additional data file

Paper: PMC10227599
